Paper: PMC8675234
Source: Rummagene, which extracts columns of genes from supplementary tables. Genes are given as human symbols even where the study used another organism, and not in the table's order.

Column: DataSheet3.docx-0-Gene
Caption: Click here for additional data file
Genes (240): LOXHD1, HSPG2, ADAMTSL1, ROBO2, SACK1B, CSMD3, DMXL2, HLA-A, RBL2, PAX5, ADGB, DMD, ATXN1, B2M, HLA-DQB1, MPDZ, STAT3, NRAP, ZNF141, PKHD1, SLITRK5, IGLL5, DNAH1, HEATR5B, LNX1, RNF213, MUC19, KCNH7, NACAD, TOP2A, ATP2A1, RIMS2, DSEL, ARID1B, CEP350, FAT4, ZNF804B, CRYBG3, IRF8, CSAG1, SACS, TEX11, RYR2, GRIN2B, SYNE2, AARS2, DUSP2, SPEF2, TGM5, MYD88, CCDC148, HSP90AB1, PIM1, FAS, CCDC40, LRP1B, RNF17, PRKDC, COL4A3, RIOK2, NPAS2, SYCE1, COL7A1, IRF2BP2, TAF1, SI, ANKS1B, TRPM6, SPTBN4, MAGI2, CDH9, CREBBP, LRRN3, ACSM2A, DNAH9, DDX3X, ZFHX4, COL17A1, F5, PCDH17, PAPPA2, SASH1, ZAN, PCDH15, AR, MS4A1, SDK1, GFAP, FSIP2, FOXO1, PCNT, PCDHAC1, CACNA1A, SPHKAP, ARAP2, BTG2, GNA13, BAZ2B, PTPRF, MYBL1, FAT3, ARHGEF10, COL4A5, STAT6, PREX2, SCN10A, TMSB4X, SPEN, DNAH10, MPEG1, ASXL3, CCND3, LRRC7, APOB, OSBPL6, MYC, NRP1, PPP2R3A, PTPRB, CEP192, PRDM1, CARD11, TTN, MYCBP2, HLA-B, ABLIM3, SOCS1, DNAH2, COL22A1, TENM4, CD58, DENND5B, MROH2A, ANKRD11, ITGB4, PIM2, ZNF721, ADAMTS9, LAMA1, FNBP4, P2RY8, BCOR, MYO1A, DCHS1, EZH2, UNC5D, GRIA2, UNC80, COBL, LILRA1, INPP4B, MYH4, ASPM, FRMD4B, DPP10, ZEB2, EGR1, MAGEC3, IKZF3, PRDM15, VCAN, NRK, AS3MT, ANO2, ACTG1, TENM3, DSC2, COL6A6, SGK1, CENPF, DST, NLRP4, UBE2A, TNRC6B, CHRNA4, NEB, CSRNP3, BTG1, FAT1, DNAH5, TDRD6, PPFIA4, NOS1, UBR4, ATP8B2, TNS1, SCN3A, SETD1B, OSBPL10, BCL6, TENM2, KMT2D, DACH1, CIITA, HIF3A, TDO2, BCL2, PTPN14, GPRIN1, IBTK, RB1, IRS4, PKHD1L1, SDHA, DYNC2H1, PCLO, HECTD4, ANK2, NAV2, PLEKHA5, CLTCL1, PIEZO2, FILIP1, DNHD1, BOD1L1, ZFP36L1, ARID5B, ITPKB, USH2A, TRANK1, PTPRZ1, COL21A1, HLA-DRB1, TNFAIP3, HYDIN, PCDHB5, CNTNAP5, RTL1, ACTB, LAMA3, SHANK2, MDGA2, HVCN1, TP53, OR2L5, CD79B, CSMD1, LRP2, DDHD1, ANK3

Column: DataSheet3.docx-1-Clinical_info
Caption: Click here for additional data file
Genes (32): EP300, STAT6, FAT4, EZH2, TET2, TNFRSF14, DDX3X, GNA13, MYC, PRDM1, TNFAIP3, TBL1XR1, PIM1, KMT2D, CD58, CCND3, SPEN, BCL2, B2M, CD79B, NOTCH2, BCOR, NOTCH1, STAT3, CREBBP, MYD88, ITPKB, PCLO, TP53, PTEN, CARD11, SOCS1

Column: DataSheet3.docx-1-JAK-STAT; DataSheet3.docx-1-P-value; DataSheet3.docx-1-BCL-CREBBP
Caption: Click here for additional data file
Genes (29): NOTCH1, GNA13, TNFAIP3, EP300, ITPKB, MYC, MYD88, CCND3, TET2, PIM1, PRDM1, PCLO, EZH2, SPEN, BCL2, STAT6, CARD11, TNFRSF14, STAT3, TBL1XR1, SOCS1, DDX3X, BCOR, PTEN, NOTCH2, CD79B, CD58, FAT4, B2M

Column: DataSheet2.xlsx-Sheet1-Gene_name
Caption: Click here for additional data file
Genes (194): NSD2, NFKB2, FAT1, KMT2A, SMARCA4, ERG, USP7, GATA2, PDS5B, PCLO, FLT3, CHD8, BCL10, NUDT15, NR3C1, RICTOR, SOCS1, NTRK3, PAX5, PIK3CA, RPL10, CUL4B, DNMT3A, MED12, EZH2, FGFR3, CDKN1B, SMARCB1, TET2, ZBTB7A, CYP2C19, CARD11, ATG2B, HRAS, KIT, TBL1XR1, H1-4, NEB, CIITA, CD274, CD83, CCND1, LRTM3, SRC, ROS1, IKZF1, BTK, FBXO11, RAD21, ITPKB, CCND2, SRCAP, DDX41, CXCR5, ABCC3, PPM1D, B2M, CSNK1A1, MTOR, STK11, RHOA, TNFAIP3, BRAF, XPO1, EBF1, CD79A, ZFHX4, EPCAM, MEF2B, ATM, CBLB, XIAP, DKC1, NQO1, FANCL, CHEK2, CREBBP, CD79B, MSH2, ATRX, PMS2, NOTCH2, ANK2, CHD2, TSC1, GNAQ, CACNA1E, CDH1, GSTP1, FBXW7, TNFRSF14, TCF3, BCL6, DNAH2, PRDM1, MAP2K1, EGFR, DDX3X, SGK1, FOXO1, NRAS, STAG1, PRPS1, DHX15, RB1, MYC, BCL11B, STAT5A, KDM6B, KMT2C, SPEN, ABL1, DNAH9, SF3B1, CSMD1, PTCH1, PRKCB, SAMHD1, NFKBIE, SRP72, CXCR4, MET, APC, TP53, FAT4, BCL2L11, KMT2D, IKBKB, TSC2, STAT3, NT5C2, TPMT, EPHA7, KDR, BIRC3, MGA, AKT2, NF1, IGLL5, EED, STXBP2, ZMYM3, BCL2, KDM5C, FANCA, KRAS, ROBO2, ARID1A, DDB1, NOTCH1, CD70, CDKN2A, RELN, BLM, ID3, KDM6A, PTEN, GNA13, CD58, PDGFRA, CSF3R, IDH1, POU2F2, BCOR, ARID1B, SH2B3, TYK2, PTK2B, TRIM24, TRAF3, IRF4, IKZF3, JAK3, TOX, FAS, GRB2, CCND3, PRF1, RUNX1, SETD2, JAK1, STAT6, JAK2, TMSB4X, EP300, ETNK1, PLCG2, CACNA1G, ETV6, PIM1, MYD88, BRCA2, BTG1, USH2A
